Gene lists read by software from the paper's tables and supplementary files (Rummagene). Names were converted to human gene symbols, whatever the organism studied; row order is not kept.

Genes (82): ALX3, ARID5A, BACH1, BACH2, DBP, DLX1, DLX2, DLX6, DUX4, DUXA, EHF, ELF4, ELF5, EN1, ETS1, ETS2, FOS, FOSL1, FOSL2, GATA1, GATA3, GATA4, GATA5, GATA6, HMX1, HNF1B, HOXA1, HOXA2, HOXA5, JDP2, JUN, JUNB, JUND, KLF1, KLF10, KLF12, KLF15, LHX2, LMX1A, LMX1B, MAFB, MAFF, MAFG, MAFK, MEF2A, MEF2B, MEF2C, MEF2D, MEIS1, MEOX1, MEOX2, MNX1, NFE2, NFE2L1, NFE2L2, NOBOX, NRL, ONECUT1, PDX1, PHOX2A, POU4F3, RUNX1, RUNX2, RUNX3, SOX15, SOX6, SOX8, SP1, SP3, SP4, SREBF1, TBR1, TBX2, TEAD1, TEAD3, TEAD4, VAX1, VAX2, VSX1, VSX2, ZEB1, ZNF24
Column: cd-25-0237_supplementary_table_s3_suppst3.xlsx-TFs_by_ChromVar-gene

Genes (124): ABCC5, ADAM22, ADGRD1, AEBP2, AKAP12, ANKRD46, ANO5, AOC2, APCDD1, ASPNAT, ATP6V1A, B4GALNT3, BAIAP2L2, BAMBI, BCAT1, BMP4, C1orf198, C5orf15, CCDC3, CD36, CGREF1, CHD7, CKMT1B, CNBP, CNTN4, COL11A1, COL11A2, COL22A1, CPE, CTNNB1, CXCL14, DDAH1, DLX3, DLX5, E2F5, FARP2, FAT1, FAT3, FERMT1, FGFBP2, FOLR1, FRMD4B, FXYD6, GAL, GNG4, HSPA4L, IBSP, ILDR2, INSC, IRX5, JAG2, KIF1A, KIF26A, KLHL13, LAMC3, LAPTM4B, LIMCH1, LINGO1, LMO3, LPL, LRP4, LRRN1, LYPLA1, MEF2C, MRPS35, MYC, MYEF2, MYO6, NDNF, NOLC1, NOTUM, NUP210, OMD, PANX3, PDCD4, PHOSPHO1, PIGY, PLS3, PM20D2, PMPCB, PODXL2, PPFIBP2, PTH1R, PTPRZ1, PUS7, RAB11FIP4, RARB, RBM28, RCOR2, RHBDL2, RNF138, RPL17, RPL22L1, RPL24, RPL34, RPS25, RUNX2, SATB2, SDC2, SERPINF1, SGCD, SLC38A5, SLC7A2, SLC8A3, SMPD3, SNCAIP, SNX4, SOST, SP7, STAU2, SULF1, TAC3, TBCA, TMC6, TMTC2, TNNC1, TOP1MT, TRPS1, TSPAN12, UQCRH, WNK2, WNT10B, WWC1, ZNF664
Column: cd-25-0237_supplementary_table_s4_suppst4.xlsx-figure3C_se_summary_table-rna_EOD

Genes (156): ABCC3, ABLIM3, ACTG2, ADAM12, ADAMTSL1, ADGRG1, ADORA2B, AHNAK2, AJAP1, AKR1C1, AMPH, ANK1, ANPEP, ANXA3, AOX1, APBB1IP, APCDD1L, ARAP3, ARHGAP29, ARHGDIB, ARL4C, ARSI, BST1, CA9, CALB2, CAPG, CCDC71L, CD82, CD99, CDH13, CELSR1, CEMIP, CH25H, CIART, CMPK2, CNN1, CNOT12, COL15A1, COL18A1, COL7A1, CPA4, CRISPLD2, DCLK2, DCTN2, DDX60L, DNAH11, DNER, DNTTIP1, DOCK2, ECE1, EEPD1, ETNK2, ETV4, EVA1A, F2RL1, FCMR, FIBCD1, FOXF1, GFPT2, GGT5, GLIPR2, GLP2R, GPR137, GPR39, GYPC, HFE, IDO1, IER5, IGFBP4, IGFN1, IL6, ISG20, ITGA3, ITGB3, ITPRIP, JAG1, JPH2, KCNE4, LAYN, LCP1, LIPG, LOXL2, LY96, MAD1L1, MAGEA10, MAP3K7CL, MEI1, MGAT5B, MICAL2, MICALL2, MLPH, MOK, MOXD1, NACC1, NCF2, NFKB2, NGF, NID2, NPFFR2, NRG1, OAS1, P4HA3, PDE1C, PDLIM7, PDXK, PKNOX2, PLA2G4C, PLAU, PLEK2, PLEKHF1, PORCN, PSG5, PXDN, QSOX1, RBP1, RGMB, RIN3, RIPK4, S100A16, SACK1G, SCG2, SDR42E1, SEMA7A, SH2B3, SH3RF2, SH3TC1, SIGLEC15, SIRPA, SLC2A1, SLC2A3, SLC39A13, SLCO3A1, SLX1A, SOCS3, SPINK1, ST3GAL2, STK32B, SULF2, TACSTD2, TBC1D2, TCF21, TENM2, TGFBI, TGIF1, THEMIS2, TLN2, TM4SF1, TM4SF19, TMEM54, TMSB10, TRPM2, TUBB6, VAT1L, XAF1, XYLT1, ZSWIM4
Column: cd-25-0237_supplementary_table_s4_suppst4.xlsx-figure3C_se_summary_table-rna_LOD

Genes (13): AEBP2, DLX3, DLX5, E2F5, IRX5, MEF2C, MYC, RARB, RUNX2, SATB2, SP7, TRPS1, ZNF664
Column: cd-25-0237_supplementary_table_s4_suppst4.xlsx-figure3C_se_summary_table-rna_tf_EOD

Genes (12): DNTTIP1, ETV4, FOXF1, MAFF, MAFK, NFKB2, NKX2-6, PAX8, PKNOX2, RBCK1, TCF21, TGIF1
Column: cd-25-0237_supplementary_table_s4_suppst4.xlsx-figure3C_se_summary_table-rna_tf_LOD

Genes (24): ATF4, BCL6, BRCA1, DDIT3, DLX2, DLX6, FOSL1, FOSL2, JUNB, KLF13, KLF16, MEF2C, MEOX2, MYNN, NFATC2, NFATC3, NFE2L2, POU2F1, RUNX1, RUNX2, SATB2, SP7, TEAD1, ZNF148
Column: cd-25-0237_supplementary_table_s5_suppst5.xlsx-Primers_for_qRT-PCR-Unnamed_0

Genes (22): ATF4, BCL6, BRCA1, DLX2, DLX6, FOSL1, FOSL2, KLF13, KLF16, MEF2C, MEOX2, MYNN, NFATC2, NFATC3, NFE2L2, POU2F1, RUNX1, RUNX2, SATB2, SP7, TEAD1, ZNF148
Column: cd-25-0237_supplementary_table_s5_suppst5.xlsx-Knockdown_at_48h-Unnamed_0

Genes (23): ATF4, BCL6, BRCA1, DLX2, DLX6, FOSL1, FOSL2, JUN, KLF13, KLF16, MEF2C, MEOX2, MYNN, NFATC2, NFATC3, NFE2L2, POU2F1, RUNX1, RUNX2, SATB2, SP7, TEAD1, ZNF148
Column: cd-25-0237_supplementary_table_s5_suppst5.xlsx-EOD_qRT-PCR_data_at_120h-Unnamed_0

Genes (24): ATF4, BCL6, BRCA1, DDIT3, DLX2, DLX6, FOSL1, FOSL2, JUN, KLF13, KLF16, MEF2C, MEOX2, MYNN, NFATC2, NFATC3, NFE2L2, POU2F1, RUNX1, RUNX2, SATB2, SP7, TEAD1, ZNF148
Column: cd-25-0237_supplementary_table_s5_suppst5.xlsx-LOD_qRT-PCR_data_at_120h-Unnamed_0

Genes (236): ACTR3B, ADAMTS15, ADGRD1, ADGRG1, AEBP2, AKAP9, ALPK2, ALPL, AMOT, ANK1, ANKRD46, ANO5, ANXA11, ANXA2, ANXA5, AOX1, AP2S1, APCDD1, ARHGAP29, ARSJ, ATP11C, ATP6V1C1, AXL, AZIN1, B4GALNT3, BAMBI, BCAR1, BIN1, BMP8B, C17orf67, CADM1, CAMK2D, CARD10, CAV1, CBLB, CCDC125, CDC14B, CENPO, CHD7, CHST2, CLNS1A, CMIP, CNKSR2, COL4A2, COTL1, CPA4, CSRP1, CTSB, CTSL, CYFIP2, CYP2U1, DCBLD1, DDI2, DDR2, DHX35, DLX2, DLX5, DLX6, DPY19L3, DRAM1, DTWD2, DUSP1, ECE1, EDA, EDN1, EFHD2, EGFR, EMILIN2, ENO1, ENTPD6, ETNK1, ETNK2, FAT1, FAT3, FBXL4, FHL2, FHOD3, FRMD4B, FRY, FZD5, GAB1, GALNT10, GDF6, GFPT2, GLRX, GPAT3, GPRIN1, GTF2I, HECA, HK1, IBSP, IER3IP1, IL17RA, INSR, INTU, ITGA3, ITGA6, ITGBL1, ITPR3, ITPRIP, JAG2, JPH2, KIAA1958, KIDINS220, KIF26A, KIFAP3, KLC2, KLHL8, KRT8, LASP1, LAYN, LHPP, LIF, LMAN1, LOX, LOXL2, LRRN1, LY6K, MAFK, MAMLD1, MAP3K7CL, MBNL3, MICAL2, MRPL23, MTDH, MTPAP, MXD1, MYH9, MYO1D, MYO6, NBEAL2, NCALD, NDST1, NES, NFKB1, NKD1, NMI, NNMT, NRG1, NUAK2, OSBPL10, PACSIN3, PALD1, PANX3, PAPSS2, PARVA, PCDH18, PCMTD1, PGAP1, PHOSPHO1, PIK3CD, PITX2, PKM, PLAU, PLS3, PNRC1, PPFIBP2, PPP2R5A, PPP4R1, PRKCH, PRRX2, PTCH2, PTH1R, PTPN13, PVR, PYGO1, QSOX1, RAB3B, RALB, RALY, RB1CC1, RC3H1, RCOR2, RINL, RNF19A, RNFT2, RPRD1A, RPS6KA3, RPS6KA4, SACK1G, SATB2, SDC2, SDC4, SDK2, SELENOP, SEMA4D, SERPINE1, SERPINF1, SERTAD4, SESN3, SGCD, SGMS2, SIRPA, SLC25A32, SLC40A1, SOCS3, SP140L, SP7, SPNS2, SRGAP2, STON2, SYNPO, TAF4B, TEF, TET2, TGFBI, TGIF1, TM4SF1, TMEM117, TMEM119, TMEM33, TMSB10, TMTC2, TNFRSF1A, TNIP1, TNK2, TRAPPC8, TRPS1, TSPAN17, TSPAN33, TSPAN5, TTC3, TUBA1C, TUBB6, TUFT1, UBR5, UBXN2B, UNC5C, VASP, VCL, VOPP1, XPR1, XRCC6, ZBTB44, ZNF566, ZNF800
Column: cd-25-0237_supplementary_table_s6_suppst6.xlsx-Sheet_1-gene

Genes (132): ADAMTS10, ADAMTS17, ADGRB1, AEBP2, AGO2, AHCYL2, ALCAM, ANGPT1, ANKRD11, ARHGEF18, ARK2N, ARL15, ASH1L, ATAD2, ATG4D, BACH2, BICD1, C2CD5, CARNMT1, CC2D1A, CCDC3, CDH2, CDH20, CHD4, CLASP1, CNKSR2, COL5A3, CPE, CPEB4, CPNE5, CUX2, DAAM2, DENND5B, DNM1L, EHMT1, EIF3H, ETNK1, EXT1, FAM20C, FBN2, FBXO32, FGD4, FYN, GADD45B, GLI2, GNAI1, GNAL, GNAQ, GRAMD1B, GTF3C5, IBSP, IGF1R, INSR, IRS1, KCTD20, KEAP1, KRI1, LRRC28, LRRC8E, LYSMD4, MAP3K4, MATN2, MCM4, MCOLN1, MDN1, MEF2A, MEF2C, MYC, MZF1, NELL1, NFATC1, NHSL1, NOP2, NR6A1, NSD1, OLFM2, OSBPL1A, PANX3, PCMTD1, PHLPP1, PKP2, PLAG1, PLEKHA5, PLPP4, PM20D2, PRKCA, PRKDC, PRRC2A, PRRC2B, PTK2, PTPN4, PXDNL, RABL6, RAD21, RAPGEF5, RB1CC1, RFX1, RHBDD1, RNGTT, RPS20, RPS5, RUNX2, SDK1, SDK2, SLC27A5, SLC30A8, SLC44A2, SMAD6, SMOC1, SOBP, SPIRE1, STK3, STK38, SUPT3H, SYNM, TAF4B, TMTC1, TOM1L2, TPD52, TRPS1, TTC23, UBE2O, UBE2V2, UBR2, USP49, UTP23, VAV3, VPS13B, XPO5, XPR1, ZNF324, ZNF486
Column: cd-25-0237_supplementary_table_s9_suppst9.xlsx-EOD_DORC-genes-gene

Genes (114): ADAM12, AKAP13, AKT3, AMPH, ASAP1, ASPH, BAALC, BGN, BIN1, BMPER, BST2, C11orf96, C19orf12, CACNA1C, CALD1, CAV1, CCNE1, CD9, CHSY1, CNTROB, COL12A1, COL14A1, COL15A1, COL1A1, COL3A1, COL5A1, COL6A1, COL6A2, COL6A3, CSGALNACT1, CTSB, CYP27C1, ECM2, ELN, ENPP1, ENPP2, EPAS1, EPN2, EYA4, FAM110B, FAP, FBLN1, FBN1, FGF5, GEM, GREM2, GULP1, HHAT, HTRA3, IGFBP7, IL16, ITGA11, ITGA8, KANK2, KCNA1, LAMB1, LAPTM5, LBH, LGALS1, LRP1, LRRC32, LRRK1, LTBR, MAF, MDGA1, MFAP4, MMP2, MYBL1, MYH9, NAV3, NDST4, NFIA, NFIB, NFIX, NOTCH3, NPTXR, NTF3, NTN1, NTRK3, OXR1, PAG1, PALLD, PHACTR3, PLAT, PLEKHF1, POP4, PRSS23, RBFOX2, RFX8, ROR1, RUNX1T1, SLC35E4, SMOC2, STEAP3, SYNDIG1, TEK, THBS2, TIMP2, TMEM108, TNC, TNFRSF1A, TNS3, TPM4, TRPV2, TSHZ3, TSPAN9, TWIST2, UQCRFS1, URI1, WNT5B, ZCCHC14, ZFAND3, ZNF536, ZNF704
Column: cd-25-0237_supplementary_table_s9_suppst9.xlsx-LOD_DORC-genes-gene

Genes (1674): A2M, A4GALT, ABCA1, ABCA13, ABCA3, ABCB10, ABCB5, ABCC9, ABCD1, ABCD2, ABCF1, ABHD2, ABI1, ABI3BP, ABL1, ABL2, ABLIM3, ABR, ACACA, ACAN, ACSL3, ACTA2, ACTN2, ACTR3B, ADAM10, ADAM12, ADAM22, ADAM23, ADAM33, ADAMTS10, ADAMTS12, ADAMTS14, ADAMTS16, ADAMTS17, ADAMTS20, ADAMTS3, ADAMTS9, ADAMTSL3, ADD2, ADD3, ADGRA3, ADGRB1, ADGRD1, ADGRG6, ADGRL3, ADGRV1, ADK, ADRA1A, ADRB1, AEBP1, AEBP2, AFAP1, AGBL4, AGMO, AGO2, AGPAT2, AGPAT3, AGTR1, AHCTF1, AHCYL2, AHRR, AIG1, AK5, AKAP12, AKAP13, AKAP9, AKIRIN2, AKT3, ALCAM, ALPK2, ALPL, AMD1, AMN1, AMPH, ANGPT1, ANK1, ANK2, ANKHD1, ANKRD10, ANKRD11, ANKRD16, ANKRD30B, ANKRD30BL, ANKRD44, ANKRD6, ANO4, ANO5, ANP32A, ANXA1, ANXA5, AOC3, AP1S3, AP3D1, APBA2, APOBEC2, ARFGAP3, ARHGAP10, ARHGAP24, ARHGAP28, ARHGAP29, ARHGAP44, ARHGAP6, ARHGEF10, ARHGEF18, ARHGEF2, ARHGEF40, ARHGEF6, ARID1B, ARID2, ARID5B, ARIH1, ARIH2, ARK2C, ARK2N, ARL15, ARL4C, ASAP1, ASAP3, ASB5, ASCC3, ASH1L, ASIC1, ASPH, ASPM, ASPN, ATAD2, ATF7IP, ATG10, ATG4D, ATP11A, ATP11C, ATP6V1C1, ATP6V1H, ATP8A1, ATP9B, ATRNL1, ATXN1, ATXN2, ATXN7L1, AUTS2, AZIN1, B4GALNT3, B4GALT1, BAALC, BACE2, BACH2, BAHCC1, BAIAP2, BAIAP2L1, BAMBI, BARX1, BASP1, BCAR1, BCAT1, BCL11A, BCL11B, BCL2, BCLAF1, BEND7, BGN, BICC1, BICD1, BICDL1, BIN1, BMP1, BMP7, BMPER, BNC2, BORCS5, BRAF, BRD3, BRINP1, BRPF3, BRWD1, BST2, BTBD7, BTBD9, C11orf96, C19orf12, C1QTNF7, C1orf21, C2CD5, C2orf69, C3orf70, C5AR2, C6orf141, C6orf89, C8orf88, C9orf40, CA12, CA9, CACNA1B, CACNA1C, CACNA1S, CACNB4, CACNG6, CADM2, CADPS2, CALD1, CALHM2, CALN1, CAMK1D, CAMK4, CAMKK1, CAMKK2, CAMSAP1, CAPN5, CAPZB, CARD19, CARMIL1, CARNMT1, CAV1, CAV2, CBX5, CC2D1A, CC2D2A, CCAR1, CCDC102B, CCDC141, CCDC178, CCDC3, CCDC80, CCDC85A, CCDC88C, CCDC91, CCNE1, CCNT1, CCNY, CCSER1, CCT3, CD24, CD248, CD2AP, CD36, CD44, CD55, CD70, CD82, CD86, CD9, CDC14A, CDC14B, CDC42BPA, CDC73, CDH11, CDH13, CDH2, CDH20, CDH8, CDK17, CDK19, CDK6, CDKAL1, CDKN2A, CDYL2, CEBPD, CECR2, CELF2, CENPP, CEP128, CEP162, CEP85L, CHCHD7, CHD4, CHD7, CHRM3, CHST1, CHST11, CHST8, CHST9, CHSY1, CHSY3, CIRBP, CKAP2, CKMT2, CLASP1, CLASP2, CLCN4, CLEC11A, CMSS1, CMTM8, CNKSR2, CNNM1, CNOT12, CNOT4, CNTN3, CNTN4, CNTROB, COCH, COL12A1, COL13A1, COL14A1, COL15A1, COL16A1, COL22A1, COL23A1, COL26A1, COL27A1, COL2A1, COL3A1, COL4A2, COL5A1, COL5A2, COL5A3, COL6A2, COL6A3, COL7A1, COL8A1, COL8A2, COMTD1, COX6C, CPB1, CPE, CPEB1, CPEB2, CPEB4, CPNE5, CPNE7, CPNE8, CPQ, CPSF6, CRABP2, CRACR2A, CREB5, CRTAC1, CRY2, CRYBG3, CSF1, CSGALNACT1, CSNK1G1, CSNK1G3, CSPG4, CTBP2, CTCFL, CTNND2, CTSB, CTTNBP2, CUL1, CUL3, CUX1, CUX2, CXADR, CXCL14, CYBA, CYP27C1, CYTL1, DAAM2, DAPK1, DAZAP1, DCAF13, DCAF17, DCAF4, DCDC1, DCN, DDB2, DDX18, DDX31, DDX43, DDX46, DENND1B, DENND2A, DENND3, DENND4A, DENND5B, DEPDC1B, DESI2, DHRSX, DIAPH2, DICER1, DIP2A, DIP2B, DKK2, DLC1, DLEU7, DLGAP1, DLX1, DLX2, DLX3, DNAH11, DNAH14, DNAH8, DNM1L, DNPH1, DOCK1, DOCK4, DOCK5, DOT1L, DPEP3, DPP7, DPPA4, DPT, DPY19L2, DPY19L4, DPYSL3, DRC8, DRC9, DSP, DST, DUSP16, E2F3, E2F5, EBAG9, EBF3, ECT2, EDIL3, EFNA1, EGFR, EHBP1, EHD1, EHMT1, EIF3E, EIF3H, EIF4G3, ELAVL2, ELMO1, ELN, ELOVL7, EMB, EMC2, EMD, EML5, EMP1, EMP2, ENAH, ENOX2, ENPP1, ENPP2, ENPP4, ENY2, EPAS1, EPB41, EPB41L2, EPB41L4A, EPB41L5, EPC1, EPCAM, EPHA3, EPHA5, EPHA6, EPHB2, EPN2, EPS8, ERBB4, ERBIN, ERC1, ERC2, ERICH1, ERP44, ERVK3-1, ESR1, ESR2, ESYT2, ETFBKMT, ETNK1, ETS1, EVI5L, EVL, EXD3, EXOC4, EXPH5, EXT1, EYA1, EYA2, EYA4, F2RL1, FAH, FAM110B, FAM114A1, FAM13A, FAM149A, FAM163A, FAM169A, FAM171A1, FAM174B, FAM180A, FAM184B, FAM20A, FAM20C, FAM78B, FANCA, FAP, FAR2, FARSB, FBL, FBLN1, FBN1, FBN2, FBXL12, FBXL20, FBXL4, FBXL7, FBXO28, FBXO32, FBXO43, FBXW11, FERMT1, FGD4, FGF13, FGF6, FGF9, FGFR1OP2, FGFR2, FGR, FHIT, FHL1, FHOD3, FILIP1, FKBP11, FLNA, FLNC, FLRT2, FLT3, FMN1, FMNL2, FMR1, FNDC1, FOSL1, FOXC2, FOXK1, FOXN3, FOXP1, FRAS1, FRMD4B, FRYL, FSIP2, FSTL4, FTCDNL1, FUT9, FYN, FYRD1, GABRA5, GABRB2, GADD45B, GALNS, GALNT10, GALNT14, GALNT18, GALNTL6, GAS1, GAS2L1, GAS6, GATAD2B, GBE1, GCNT1, GCNT2, GDF6, GDI2, GDNF, GEM, GFI1, GJA1, GJB2, GJB7, GLB1L2, GLDC, GLI2, GLI3, GLIPR1, GLIS1, GLIS3, GLRA3, GLS, GLT1D1, GNAI1, GNAL, GNAQ, GNAS, GNG4, GORASP2, GPATCH8, GPBP1, GPHN, GPR132, GPR137B, GPR39, GPRC5A, GRAMD1B, GREB1L, GREM1, GREM2, GRID1, GRTP1, GRXCR1, GSE1, GSN, GSTO2, GTF2I, GTF3C4, GTF3C5, GTPBP2, GTPBP4, GTSE1, GULP1, GXYLT2, GYPC, H6PD, HACD1, HACE1, HAGHL, HAPLN1, HAS1, HAS2, HAUS1, HBP1, HCLS1, HCN1, HEATR1, HECTD4, HECW2, HES4, HEY1, HHAT, HIBADH, HLF, HLTF, HMCN1, HMGA1, HMGN3, HNRNPA1, HNRNPC, HNRNPH1, HOMER2, HOXB3, HOXB4, HOXC6, HPSE2, HRC, HRH1, HRH2, HS3ST5, HSPA12A, HSPA4L, HTRA1, HTRA3, IBSP, IBTK, ICAM5, ID1, ID2, IFFO1, IFI16, IFI44, IFITM5, IGF1R, IGF2BP1, IGF2BP2, IGF2BP3, IGFBP3, IGFBP6, IGFBP7, IGSF11, IKZF3, IL16, IL17RB, IL1RAP, IMMP2L, ING4, INPP4A, INSC, INSIG1, INSR, INTS6L, INTS8, INTU, IPO9, IQGAP1, IQGAP2, IQSEC1, IREB2, IRS1, IRX1, IRX3, ISLR, ITGA10, ITGA11, ITGA2, ITGA3, ITGA4, ITGA5, ITGA8, ITGB5, ITGB8, ITGBL1, ITPR1, ITPR3, ITPRIP, JAG2, JAKMIP2, JAM2, JAZF1, JMY, JPH1, JUP, KANK2, KANSL2, KAT6B, KCNA1, KCNB1, KCNB2, KCNC4, KCNH2, KCNIP3, KCNIP4, KCNJ3, KCNJ8, KCNMA1, KCNQ3, KCNQ5, KCNS3, KCTD1, KCTD20, KCTD8, KDM5B, KEAP1, KIAA0232, KIAA1958, KIDINS220, KIF13B, KIF14, KIF18B, KIF21A, KIF23, KIF26B, KIF2A, KIF5B, KIF6, KIFC3, KIT, KLF8, KLHDC3, KLHL22, KLHL24, KLHL4, KLHL5, KRAS, KRI1, KTN1, L3MBTL4, LAMA3, LAMB1, LAMC3, LAMP5, LAPTM4B, LAPTM5, LARP1, LARP1B, LARP4B, LBH, LCORL, LDB2, LDHAL6A, LDHB, LDLR, LDLRAD3, LDLRAD4, LEF1, LFNG, LGALS1, LGR5, LGR6, LHFPL2, LIFR, LIMA1, LIMCH1, LIMS1, LIN28B, LIN52, LIN9, LMNA, LMNB1, LMO3, LMO7, LOXL1, LOXL2, LPAR1, LPAR3, LPL, LRBA, LRP1, LRP12, LRP4, LRP6, LRP8, LRRC28, LRRC8E, LRRK1, LRRN1, LRRN4CL, LSP1, LTBP1, LTBP3, LTBR, LTK, LUC7L2, LURAP1L, LY6E, LYRM4, LYSMD4, MACROD2, MAD1L1, MAEL, MAF, MAGED1, MAGI1, MAGI3, MAGOHB, MAMDC2, MAML2, MAML3, MAN1C1, MAN2A1, MANEA, MAOA, MAP1B, MAP1S, MAP2, MAP2K3, MAP2K4, MAP2K6, MAP3K4, MAP3K7, MAP3K8, MAPK13, MAPK14, MAPK7, MARK1, MARK3, MATN2, MBD3, MBNL2, MBNL3, MBOAT1, MCF2L, MCF2L2, MCHR2, MCM3AP, MCM4, MCOLN1, MCTP2, MCU, MDGA1, MDGA2, MDM4, MDN1, MECOM, MED12L, MED13L, MED27, MED30, MEF2A, MEF2C, MEGF6, MEIOB, MEIS1, MEIS2, MELTF, MEOX2, METTL8, MFAP2, MFAP3L, MFAP4, MFAP5, MGAT5, MGMT, MGP, MGST1, MID1, MIPOL1, MKNK2, MLC1, MLLT10, MLPH, MME, MMP11, MMP14, MMP16, MMP2, MMP20, MMS22L, MOB3A, MPP7, MPPED2, MRAS, MRC2, MRGPRF, MRPL22, MRPL4, MRPS18B, MSC, MSI2, MSN, MSX2, MT2A, MTCH1, MTCL1, MTCL3, MTDH, MTHFD1L, MTM1, MVB12B, MVP, MXI1, MXRA5, MXRA8, MYB, MYBL1, MYBPC1, MYBPC2, MYC, MYEF2, MYEOV, MYH9, MYL9, MYLK, MYO10, MYO18B, MYO1B, MYO1D, MYO3A, MYO5C, MYO6, MYO9A, MYOCD, MYOM1, MYOM3, MYRIP, MZF1, NAALAD2, NABP1, NAP1L1, NAV2, NAV3, NCALD, NCAPG, NCKAP1, NCS1, NDST4, NDUFAF2, NDUFAF4, NDUFAF6, NDUFS7, NECTIN3, NEGR1, NELL1, NELL2, NEO1, NES, NETO2, NEURL1B, NF1, NFAT5, NFATC1, NFATC3, NFATC4, NFIA, NFIB, NFIX, NGF, NHSL1, NID2, NIM1K, NIPA1, NKX2-1, NLGN4Y, NLK, NMNAT3, NMT2, NNMT, NOL11, NOL4, NOP2, NOS1AP, NOTCH3, NPAS2, NPFFR2, NPM1, NPTN, NPTXR, NR2F1, NR6A1, NRARP, NRCAM, NRG3, NRK, NRP1, NRP2, NRXN2, NSD1, NSMCE2, NTF3, NTN1, NTNG1, NTRK3, NUDCD1, NUP155, NUP210, NUP214, NUP58, NWD2, OARD1, OBSCN, OCA2, ODF2, OGN, OLFM1, OLFM2, OLFM3, OLFML2A, OLFML2B, OLFML3, ONECUT1, OPHN1, OR8A1, ORC3, OSBPL1A, OSBPL5, OSBPL6, OSBPL8, OSBPL9, OSMR, OSTN, OTUD4, OTUD7A, P3H2, P4HA3, P4HB, PABPC1, PACRGL, PAG1, PAK5, PALD1, PALLD, PANX3, PAPPA, PAPSS1, PARD3, PARP11, PARP4, PARP8, PATJ, PAWR, PAXIP1, PBX1, PCBD2, PCBP2, PCBP3, PCDH7, PCDH9, PCMTD1, PCMTD2, PCNT, PCNX1, PCOLCE2, PCSK5, PCSK6, PDCD4, PDE3B, PDE4B, PDE7B, PDE8A, PDE8B, PDGFD, PDGFRA, PDGFRB, PDGFRL, PDLIM2, PDPN, PDSS1, PDSS2, PDZRN3, PDZRN4, PELI2, PER3, PET100, PFKFB3, PFKP, PGBD2, PHACTR1, PHACTR2, PHACTR3, PHF19, PHIP, PHLDA1, PHLPP1, PHOSPHO1, PHTF2, PI15, PIAS1, PIAS2, PIEZO2, PIF1, PIKFYVE, PIN1, PIP4K2A, PKN2, PKN3, PKP2, PLAC9, PLAG1, PLAT, PLAU, PLCB4, PLD1, PLD5, PLEC, PLEKHA5, PLEKHA6, PLEKHF1, PLEKHF2, PLEKHG4B, PLEKHG5, PLIN3, PLPP4, PLS3, PLSCR4, PLXDC1, PLXNA2, PM20D2, PMP22, PNISR, PNPLA3, PNPLA6, PNRC1, POLH, POLQ, POLR3C, POP1, POP4, POTEF, PPARA, PPARD, PPARG, PPFIBP2, PPM1B, PPM1E, PPM1F, PPP1R12A, PPP1R13B, PPP1R14C, PPP1R9A, PPP2R5A, PPP2R5C, PPP3CA, PPP6R3, PRAME, PRELID2, PRELID3A, PRELP, PREX1, PRICKLE1, PRKAG2, PRKAR1B, PRKAR2B, PRKCA, PRKCQ, PRKCZ, PRKDC, PRP4K, PRRC2A, PRRC2B, PRRX2, PRSS21, PSTPIP2, PTBP3, PTCH1, PTGES3, PTGFR, PTK2, PTN, PTP4A3, PTPN4, PTPRF, PTPRO, PTPRS, PTPRT, PTPRZ1, PUM1, PUM2, PXDN, PXDNL, QSOX2, RAB11FIP4, RAB11FIP5, RAB27B, RAB31, RAB32, RABGAP1L, RABL6, RAD21, RAD54B, RADIL, RAI14, RALB, RALGDS, RALGPS1, RANBP17, RAPGEF1, RAPGEF5, RAPGEF6, RASA1, RASSF8, RB1CC1, RBFOX2, RBM12B, RBM25, RBPMS, RC3H1, RCOR1, RERG, RERGL, REV3L, RFX1, RFX8, RGS12, RGS22, RGS3, RGS7, RHBDD1, RHEB, RHOJ, RHPN2, RIMKLB, RIMS1, RIMS2, RIN2, RIPPLY2, RNF111, RNF125, RNF152, RNF17, RNF19A, RNF217, RNF220, RNF44, RNGTT, ROBO2, ROCK1, ROR1, ROR2, RORA, RPAIN, RPH3AL, RPL12, RPL7L1, RPS20, RPS5, RPS6KA2, RPS6KA5, RPS6KA6, RPS6KB1, RRAGD, RSBN1L, RSU1, RTN1, RUNX1, RUNX1T1, RUNX2, RYR1, S100A10, S100A6, SACK1B, SACS, SAGE1, SAMD11, SAMD12, SAMD4A, SAMD5, SATB2, SAXO1, SCAF11, SCAMP4, SCAPER, SCARA3, SCARF2, SCD5, SCIN, SCN9A, SCPEP1, SDCCAG8, SDK1, SDK2, SEC16A, SEC63, SECISBP2, SEMA3D, SEMA3E, SEMA4B, SEMA4D, SEMA5A, SEMA6D, SEMA7A, SENP6, SERINC1, SERPINB6, SERPINE1, SET, SETD3, SETX, SFMBT2, SFRP4, SFXN1, SFXN3, SGIP1, SGMS2, SH3GL3, SH3KBP1, SH3RF3, SHANK1, SHANK2, SHPRH, SHROOM3, SIGMAR1, SIM2, SIN3A, SIPA1L1, SIRAL2, SKIL, SLAIN1, SLAIN2, SLC12A2, SLC16A10, SLC16A7, SLC16A9, SLC1A2, SLC22A16, SLC22A23, SLC24A2, SLC25A12, SLC25A21, SLC25A25, SLC27A5, SLC29A2, SLC2A12, SLC30A8, SLC35A1, SLC35E4, SLC35F1, SLC35F3, SLC38A1, SLC43A3, SLC44A2, SLC44A5, SLC45A1, SLC4A7, SLC4A8, SLC6A15, SLC6A6, SLC7A1, SLC7A5, SLC7A8, SLC8A3, SLC9A2, SLCO1B1, SLCO3A1, SLIT2, SLIT3, SLITRK4, SMAD3, SMAD6, SMAD9, SMARCC1, SMC4, SMG1, SMIM3, SMIM8, SMOC1, SMOC2, SMPD3, SMTN, SMURF1, SMYD1, SMYD3, SNAP91, SNCA, SNCAIP, SND1, SNTB1, SNX10, SNX32, SNX4, SOBP, SOD3, SOST, SOX13, SOX4, SP7, SPAG17, SPAG9, SPARC, SPATA13, SPATS2, SPECC1, SPG7, SPIRE1, SPON2, SPSB1, SPTLC2, SQLE, SREBF2, SREK1, SRF, SRGAP1, SRL, SRPK1, SRPX, SRSF12, SS18, SSBP2, SSC5D, SSH2, SSPN, ST18, ST3GAL1, ST6GAL1, ST6GAL2, ST8SIA4, ST8SIA5, STC2, STEAP3, STK3, STK32B, STK32C, STK33, STK38, STT3B, STXBP5, SULF2, SULT1C4, SUN2, SUPT3H, SUV39H2, SYBU, SYCE1, SYCP2, SYCP2L, SYDE2, SYK, SYNCRIP, SYNDIG1, SYNE2, SYNJ2, SYNM, SYT1, SYT10, SYT14, TAC3, TACC1, TAF15, TAF2, TAF4B, TAGLN2, TBC1D10A, TBC1D4, TBCC, TBL1XR1, TBX15, TBX18, TBX20, TCEA1, TCERG1, TCF12, TCF25, TCF3, TCF4, TDO2, TDRP, TECR, TEK, TERT, TESK2, TET1, TEX10, TFDP2, TGFB1I1, TGFBR3, THBD, THBS1, THBS2, THY1, TIMM13, TIMP1, TIMP2, TIMP3, TLE1, TLK1, TLL1, TLR4, TM7SF3, TMC5, TMC6, TMC7, TMEM108, TMEM117, TMEM119, TMEM212, TMEM244, TMEM50A, TMPO, TMTC1, TMTC2, TNC, TNFRSF11A, TNFRSF11B, TNFRSF12A, TNFRSF19, TNFRSF1A, TNFSF11, TNIK, TNK2, TNKS, TNS1, TNS3, TOR4A, TOX, TOX3, TP63, TP73, TPD52, TPM4, TPST2, TRAM1, TRAPPC9, TRIM28, TRIM58, TRIO, TRPM6, TRPS1, TRPV2, TSHZ3, TSN, TSNARE1, TSPAN12, TSPAN18, TSPAN5, TSPAN8, TSPAN9, TTC23, TTC28, TTC3, TTC39C, TTC7A, TTLL5, TTLL7, TTN, TUBB3, TUBGCP3, TWIST2, TXNRD1, TYW1, UBAP1, UBAP2, UBASH3B, UBE2D2, UBE2E2, UBE2O, UBE2Q2, UBE2QL1, UBE2R2, UBE2V2, UBE3D, UBP1, UBQLN1, UBR2, UBR5, UCHL1, UCK2, UHRF2, UNC13B, UNC5B, UNC5C, UNC5D, UPF2, UPP1, UQCRFS1, UQCRH, URI1, USP14, USP15, USP3, USP49, USP6NL, UTP23, UTY, VAMP5, VAV2, VEZT, VIT, VMP1, VPS13A, VPS13B, VPS50, VPS72, VPS9D1, VWA8, VWDE, WAC, WASF3, WDFY2, WDR17, WDR72, WDR91, WFDC1, WIPF1, WIPF3, WNK1, WNT5B, WRNIP1, WWC2, WWTR1, XKR3, XKR4, XKR6, XPO5, YARS2, YBX3, YEATS2, YME1L1, YWHAZ, ZBTB10, ZBTB16, ZBTB38, ZBTB43, ZC3HAV1, ZCCHC14, ZCCHC24, ZDBF2, ZDHHC11, ZDHHC11B, ZDHHC14, ZDHHC15, ZEB1, ZFAND3, ZFAND6, ZFHX3, ZFP36L2, ZFPM2, ZHX2, ZMAT4, ZMYND11, ZNF121, ZNF132, ZNF215, ZNF254, ZNF273, ZNF276, ZNF292, ZNF324, ZNF33B, ZNF365, ZNF384, ZNF385B, ZNF423, ZNF438, ZNF486, ZNF521, ZNF536, ZNF556, ZNF557, ZNF558, ZNF565, ZNF609, ZNF682, ZNF704, ZNF706, ZNF730, ZNF75D, ZNF8, ZNF804A, ZNF827, ZNF846, ZNF90, ZNF91, ZNF98, ZSWIM6
Column: cd-25-0237_supplementary_table_s9_suppst9.xlsx-EODvsLOD_DEG-gene

Paper: PMC12877751 (part 1 of 2)
